Gene lists read by software from the paper's tables and supplementary files (Rummagene). Names were converted to human gene symbols, whatever the organism studied; row order is not kept.

Genes (6): DNMT3A, DNMT3B, FTO, KDM7A, METTL14, SETD2
Column: Table1.docx-0-Methyltransferase
Caption: Click here for additional data file

Paper: PMC10242146
